Source: Rummagene, which extracts columns of genes from supplementary tables. Genes are given as human symbols even where the study used another organism, and not in the table's order.

Genes (10): C2CD3, HSD17B4, ITPRID1, LPIN3, MSH6, OR1L4, PRAMEF1, RGL3, SLC1A4, TTN
Column: ACN3-10-1046-s001.xlsx-Sheet1-Unnamed_5
Caption: trio genome sequencing identified no additional pathogenic variants to explain her complex phenotype (Table **S2**)  Table S2. Genetic testing results. This table provides information on the research and clinical genetic testing performed on the proband  Click here for additional data file

Paper: PMC10270265
